Source: Rummagene, which extracts columns of genes from supplementary tables. Genes are given as human symbols even where the study used another organism, and not in the table's order.

Genes (26): ARID3A CEBPA FOXA1 FOXD1 FOXF2 FOXI2 FOXO3 HINFP HLF IRF2 JUN MEF2A NFATC2 NFE2L2 NFIL3 NFKB1 NKX3-1 PLAG1 REL RELA SOX9 SPIB SRF STAT1 TBP TF
Column: 12864_2015_Article_2022.nxml--Unnamed_0
Caption: E. coli LPS showed significant enrichment of the binding sites for 43 TFs (Table **1**)  oPOSSUM 3.0 results for LPS-induced genes suppressed, not suppressed or partially suppressed by F. tularenesisTFAP1ArARID3ACEBPAEgr1FOXA1Foxa2FOXD1Foxd3FOXF2FOXI2FOXO3Foxq1GatalGfiHLFHOXASIRFIIRF2Lhx3MEF2AMIZFNFATC2NFE2L2NFIL3NF-kappaBNFKB1Nkx2-5NKX3-1NoboxPax6Pdx1PLAG1Pou5flPnx2RELRELASox5SOX9SPIBSRFSTAT1TBP

Paper: PMC4625460
